Paper: PMC10353022
Gene lists read by software from the paper's tables and supplementary files (Rummagene). Names were converted to human gene symbols, whatever the organism studied; row order is not kept.

Column: DataSheet1.pdf-1-Gene_symbol
Caption: Click here for additional data file
Genes (5): FOS, IL1R2, DUSP1, MMP9, S100A12

Column: DataSheet1.pdf-2-Transcription
Caption: Click here for additional data file
Genes (7): SRF, HDAC1, FOS, CREM, STAT3, SP1, STAT6

Column: fphar-14-1211332.pdf-1-Gene
Genes (10): SP1, MMP9, SRF, STAT6, IL1R2, FOS, STAT3, DUSP1, CREM, CLEC4D

Column: fphar-14-1211332.pdf-5-Gene
Genes (5): MMP9, IL1R2, DUSP1, FOS, CLEC4D
